Gene lists read by software from the paper's tables and supplementary files (Rummagene). Names were converted to human gene symbols, whatever the organism studied; row order is not kept.

Genes (37): PLXNA1 CEMIP EPHB2 RCC2 CDCA8 F2R LOXL2 RTKN2 MSR1 CENPA CLDN1 RACGAP1 STIL CCNF PAICS INHBA KIF15 SCD NOTCH1 MKI67 SHCBP1 FOXM1 CACYBP FAP TFAP2A HSPH1 CDH13 CENPE FLVCR2 PKM RAD51 MANEAL ARHGAP11A MMP3 CDC25B SLC27A2 PDGFRB
Column: oncotarget-08-29540.nxml--Unnamed_0; oncotarget-08-29540.nxml--GENE
Caption: We also identified a subset of 20 of the 37 genes (including 1**5**)  OZ-ratio and p-value of each miR-204 target gene with regard to the tumor histotype (intestinal vs diffuse)CENPACDCA8KIF15STILRACGAP1CENPESHCBP1FOXM1CCNFRAD51ARHGAP11APAICSSCDMKI67PDGFRBCACYBPRCC2CDC25BSLC27A2MANEALF2RMMP3RTKN2FAPMSR1HSPH1TFAP2APKM2KIAA1199FLVCR2EPHB2CDH13NOTCH1INHBALOXL2PLXNA1CLDN1

Paper: PMC5444686
